Source: Rummagene, which extracts columns of genes from supplementary tables. Genes are given as human symbols even where the study used another organism, and not in the table's order.

Genes (32): ACSF2, ALOX15, ALOX15B, ANO6, BNIP3, BRD4, CHMP6, CISD1, CS, DRD5, EMC2, FLT3, G6PD, GCLC, IFNG, IL33, JUN, MAP1LC3A, MTDH, NGB, NOS2, PANX1, PIK3CA, PROM2, SLC1A4, SLC38A1, SLC7A5, SOCS1, TNFAIP3, TP63, TXNRD1, VDAC2
Column: 41420_2021_473_MOESM1_ESM.docx-0-Univariate_COX_analysis
Caption: SLC1A4, SLC38A1, and TP63 were selected as independent prognostic factors for BC patients (Table **S1**)  Table S1

Genes (15): ALOX15, ALOX15B, ANO6, BRD4, CISD1, DRD5, FLT3, G6PD, IFNG, NGB, NOS2, PROM2, SLC1A4, SLC38A1, TP63
Column: 41420_2021_473_MOESM1_ESM.docx-0-Multivariate_Cox_analysis
Caption: SLC1A4, SLC38A1, and TP63 were selected as independent prognostic factors for BC patients (Table **S1**)  Table S1

Paper: PMC8097021
